Gene lists read by software from the paper's tables and supplementary files (Rummagene). Names were converted to human gene symbols, whatever the organism studied; row order is not kept.

Genes (12): TOR2A FAM81A LRATD2 DDAH1 DHRS2 REV1 GAPDH SERTAD2 YY2 PTPN20 LMBR1L CIDEB
Column: 41419_2022_4567_MOESM8_ESM.docx-0-Genes
Caption: Total RNA was isolated with an RNA extraction kit (Omega, R6834-0**1**)  Supplemental Files

Paper: PMC8814179
